Gene lists read by software from the paper's tables and supplementary files (Rummagene). Names were converted to human gene symbols, whatever the organism studied; row order is not kept.

Genes (5): BCL2 GAPDH IL10 IL17A IL6
Column: ijms-15-22728.nxml--Gene; ijms-15-22728.pdf-0-Gene
Caption: s at 56 °C, and extension 30 s at 72 °C. Primers listed in **Table 1**  Mouse primer pairs used for real-time PCRGAPDHTNF-αIL-1βIL-6IL-10IL-17AIFN-γBaxBcl-2

Paper: PMC4284733
